Source: Rummagene, which extracts columns of genes from supplementary tables. Genes are given as human symbols even where the study used another organism, and not in the table's order.

Genes (227): GAS2, AMY2B, CARD11, GCLC, BAMBI, MT-ATP8, VSIG4, TFAP2E, ALOX15B, TUBB4A, CCDC73, ITGAL, FUT2, TNF, IGLL1, ABCA12, DMBT1, C3AR1, TRPC6, ATG9B, ACKR2, FOLR2, ARSK, TIMD4, RPA4, ALOXE3, CACNA2D1, BCL6, TIGD4, SCRN1, NANOS1, TGFBR3, SLC19A3, PSMB8, IFFO1, IL12RB1, MAF, LYPD2, SLC26A9, GPR132, RAB38, GDF9, SLC35G2, UBA7, CCR1, HKDC1, PGBD5, ZNF609, NKG7, PLA2G4F, PRSS35, FKBP5, IL21R, CD247, FOXN1, MYO18B, SERPINB7, AGAP2, SGMS2, LIFR, DENND2D, OVGP1, RASSF10, JPH1, LPXN, GALNT8, MX1, PTK6, NQO1, ESR1, GPX3, SLC4A11, IKBKE, CLCA1, WFIKKN2, RAVER2, FCER2, GUCY2D, FCGR2A, SUSD2, C1QB, ABCA7, SMPDL3B, ENO2, SEPTIN1, WNT6, INSL6, KSR1, COL23A1, CFL2, GLI1, WNT5A, PTPN7, GSTT2, MLF1, NECAB2, MCOLN3, PIK3R3, ARHGAP45, JCHAIN, FCGR1A, PCDH19, UNC93A, HDC, PNPLA1, CHAD, GJB3, ARHGEF10L, SOWAHB, GRAP2, FCRL5, ARHGAP4, SYNC, CDKL4, ENKUR, LAIR1, SKAP1, PMCH, TUBB3, ADHFE1, CD3E, BATF, CD27, BMPR1B, CRYBG2, F13A1, FCGR3A, HHATL, SLAMF1, UBASH3A, MAP4K1, TEX9, GRIP2, CBARP, CD4, TAP1, SEPTIN4, CD163, CCR6, AIF1, GALNT6, GBF1, PLD4, AZGP1, RRS1, EPDR1, CXCR6, SLAMF7, MZB1, IL2RB, C1QA, NYAP2, KLK12, ALDOC, GATM, RNASEL, SLC26A7, GLI2, NYNRIN, MEIOC, CTSW, CTTNBP2, CD5, BARX2, CLDN23, PLPPR2, UNC80, RASSF9, USP18, CARD14, HAPLN3, POU2AF1, S100A9, EIF1AY, WTIP, CD79A, COTL1, CYP8B1, NUP210, FGD3, CCL21, BMF, ICA1, IGFBP2, CD101, SYNGAP1, FAM161A, SLC35F1, THEMIS2, NEK5, PVRIG, CD302, ZBP1, C3, MAOB, EPS8L1, HIGD1C, PSTPIP1, VAV1, FOSL1, GTSF1, CPA5, TMEFF1, DCBLD2, C1QC, EDN1, DMKN, AKAIN1, KCNC3, AVIL, SCAMP5, GHR, SASH3, FZD2, SLC27A2, S100A8, ADH6, DENND1C, POSTN, TMEM108, TMT1A, RGS7, LRRC9, PALM3, TM4SF1, RBM24, PDE6C
Column: FSN3-13-e71041-s001.xlsx-Table_S1-Table_S1_The_DEGs_between_the_Soybean_group_and_the_Urea_group

Paper: PMC12477270
